Paper: PMC13728187
Source: Rummagene, which extracts columns of genes from supplementary tables. Genes are given as human symbols even where the study used another organism, and not in the table's order.

Column: 41419_2026_9169_MOESM1_ESM.pdf-0-Primary_antibody
Genes (5): CELF2 CLDN5 OCLN PECAM1 TJP1

Column: 41419_2026_9169_MOESM1_ESM.pdf-1-AHNAK
Genes (5): CHI3L1 DCX MAP2 OLIG2 SERPING1

Column: 41419_2026_9169_MOESM17_ESM.xlsx-neural_signature-Unnamed_0
Genes (80): ABAT ADGRG1 AMOTL2 ASCL1 ATP1B1 BCAN BEX1 BLCAP BTG2 CD200 CEP170 CHD7 CRABP1 DBN1 DCX DDAH2 DLL1 DLL3 DPYSL5 ELAVL4 ELMO1 ENO2 ETV1 FNBP1L FXYD6 GNG3 GRIK2 HES6 HIP1 JPT1 KIF5A KIF5C LBH LMF1 LRRN1 MAP1B MAP2 MARCKSL1 MEST MLLT11 MYT1 NDRG4 NEU4 NEUROD1 NFIB NFIX NLGN3 NPPA NREP NSG1 NXPH1 OLIG1 PAK3 PCP4 PFN2 PKIA PTPRS RBFOX2 RND3 SCG3 SEMA5A SERINC5 SEZ6 SEZ6L SHD SNAP25 SOX11 SOX4 STMN1 STMN2 STMN4 TAGLN3 TCF12 TCF4 TNR TSPAN13 TUBA1A TUBB2A TUBB3 UCHL1

Column: 41419_2026_9169_MOESM17_ESM.xlsx-mesenchymal_signature-Unnamed_0
Genes (91): A2M ACTN1 ADM AKAP12 ANXA1 ANXA2 APOE ASNS ATF3 BNIP3 BNIP3L C1R C1S C3 CA9 CD44 CDKN1A CHI3L1 CLIC1 CLIC4 CTSB DDIT3 DNAJB9 EFEMP1 EGLN3 EMP1 EMP3 ENO2 EPAS1 ERO1A FN1 FTL GBE1 GDF15 GFPT2 GJA1 GOLT1B GSN HERPUD1 HILPDA HSPA5 HSPA9 HSPG2 IFITM3 IGFBP3 IGFBP7 INSIG2 LDHA LGALS1 LGALS3 MGP MGST1 MT1X MT2A NAMPT NDRG1 NNMT NPC2 P4HA1 PFKP PGK1 PLOD2 PLP2 PRDX6 RCAN1 RPL21 S100A10 S100A11 S100A16 SERPINE1 SERPING1 SERTAD1 SLC2A1 SLC2A3 SLC6A6 SOD2 SPP1 SQSTM1 TAGLN2 TCIM TIMP1 TNFRSF1A TRAM1 TRIB3 TUBA1C UFM1 VEGFA VIM WARS1 WWTR1 XPOT

Column: 41419_2026_9169_MOESM17_ESM.xlsx-INTEGRIN_EXPRESSION-Unnamed_0
Genes (20): ITGA11 ITGA2 ITGA2B ITGA3 ITGA4 ITGA5 ITGA6 ITGA7 ITGA9 ITGAE ITGAV ITGAX ITGB1 ITGB1BP1 ITGB1BP2 ITGB3BP ITGB4 ITGB5 ITGB7 ITGB8
